Paper: PMC6754173 (part 2 of 2)
Source: Rummagene, which extracts columns of genes from supplementary tables. Genes are given as human symbols even where the study used another organism, and not in the table's order.

Column: NIHMS1532632-supplement-sup_tab2.xlsx-2a_NMF_Programs-Unnamed_32
Caption: was applied to define underlying transcriptional programs specific to each tumour (ED Figure 5a,b; **Supplementary Table 2a**)  Supplementary Table 2: Transcriptional programs
Genes (30): CDC45, CDK1, CDKN3, CENPH, CENPM, CENPU, CKS1B, CKS2, DNAJC9, DTL, DUT, FEN1, GGH, GINS2, GMNN, HMGB2, MAD2L1, MCM3, NUSAP1, PCLAF, PCNA, RFC3, RNASEH2A, RRM2, TK1, TOP2A, TYMS, UBE2T, UHRF1, ZWINT

Column: NIHMS1532632-supplement-sup_tab2.xlsx-2a_NMF_Programs-Unnamed_33
Caption: was applied to define underlying transcriptional programs specific to each tumour (ED Figure 5a,b; **Supplementary Table 2a**)  Supplementary Table 2: Transcriptional programs
Genes (29): ABCC8, AIPL1, ARL4D, ATG3, ATP1B1, BTBD8, CA10, CHN2, CRYAB, GNB3, HK1, IMPG2, MATN2, NEUROD4, NRL, PDC, PPP2R2B, PTPRR, RABGAP1L, RAMP1, RND3, SEPTIN4, SERPINF1, SLC38A1, TAFA4, TMEM233, TTR, UNC119, VTN

Column: NIHMS1532632-supplement-sup_tab2.xlsx-2a_NMF_Programs-Unnamed_34
Caption: was applied to define underlying transcriptional programs specific to each tumour (ED Figure 5a,b; **Supplementary Table 2a**)  Supplementary Table 2: Transcriptional programs
Genes (30): ARL6IP1, AURKB, BIRC5, CCNA2, CCNB1, CCNB2, CDC20, CDK1, CDKN3, CENPF, CKS1B, CKS2, HMGB2, KIF11, KIF22, KNSTRN, KPNA2, MAD2L1, MZT1, NUF2, NUSAP1, PIMREG, PLK1, PRC1, PTTG1, SPAG5, TOP2A, TPX2, TROAP, UBE2C

Column: NIHMS1532632-supplement-sup_tab2.xlsx-2a_NMF_Programs-Unnamed_35
Caption: was applied to define underlying transcriptional programs specific to each tumour (ED Figure 5a,b; **Supplementary Table 2a**)  Supplementary Table 2: Transcriptional programs
Genes (29): ABHD14A, ARL4D, CA4, CHGB, CHMP2A, CPNE4, DNAJB6, DYNLL1, DYNLT1, EIF3E, H3-3A, IP6K2, KLHDC2, MFAP2, NCBP2, NDUFA5, PFDN5, PPA1, RPL36AL, RSPO3, SARAF, SAT2, SCOC, SGK1, SLC6A3, SNAP25, UQCRH, YIPF3, ZFAND6

Column: NIHMS1532632-supplement-sup_tab2.xlsx-2a_NMF_Programs-Unnamed_36
Caption: was applied to define underlying transcriptional programs specific to each tumour (ED Figure 5a,b; **Supplementary Table 2a**)  Supplementary Table 2: Transcriptional programs
Genes (29): CDC6, CENPM, CENPU, DNAJC9, DSN1, DTL, DUT, FEN1, GINS2, GMNN, MCM2, MCM3, MCM4, MCM5, MCM6, MCM7, PCLAF, PCNA, PSMC3IP, RFC4, RNASEH2A, RPA2, RRM2, TK1, TYMS, UBE2T, UHRF1, UNG, ZWINT

Column: NIHMS1532632-supplement-sup_tab2.xlsx-2a_NMF_Programs-Unnamed_37
Caption: was applied to define underlying transcriptional programs specific to each tumour (ED Figure 5a,b; **Supplementary Table 2a**)  Supplementary Table 2: Transcriptional programs
Genes (30): BIRC5, CDC45, CDK1, CDKN3, CENPM, CENPU, CKS1B, DNAJC9, DUT, GMNN, HMGB2, MAD2L1, MCM2, NUF2, NUSAP1, PBK, PCLAF, PCNA, PKMYT1, PRC1, PSMC3IP, PTTG1, RNASEH2A, RRM2, TK1, TOP2A, TYMS, UBE2C, UBE2T, ZWINT

Column: NIHMS1532632-supplement-sup_tab2.xlsx-2a_NMF_Programs-Unnamed_38
Caption: was applied to define underlying transcriptional programs specific to each tumour (ED Figure 5a,b; **Supplementary Table 2a**)  Supplementary Table 2: Transcriptional programs
Genes (27): ACLY, ACSL3, ARRDC3, ATP6V0A1, CANX, CDH18, CSDE1, DCTN4, DHX9, EIF4G2, FNBP1L, GDAP1, GNAI1, GTF2I, HSDL1, KLHL7, NAPB, NCOA4, NSF, PCMTD2, PJA2, PRKAR1A, RSPO2, SEC23A, STX12, TOMM20, ZNF91

Column: NIHMS1532632-supplement-sup_tab2.xlsx-2a_NMF_Programs-Unnamed_39
Caption: was applied to define underlying transcriptional programs specific to each tumour (ED Figure 5a,b; **Supplementary Table 2a**)  Supplementary Table 2: Transcriptional programs
Genes (30): ATP5MC1, ATP5MJ, ATP5PF, ATP5PO, ATP6V0B, CD63, CLTA, COA3, COX5A, COX6B1, DAD1, GADD45GIP1, H3-3A, LAMTOR5, MIEN1, NDUFB2, NDUFB8, NDUFB9, NDUFS8, NHP2, OCIAD2, PPA1, PSMB1, PSMB5, RNASEK, SF3B6, SNRPD2, SPON2, TTR, ZFP36

Column: NIHMS1532632-supplement-sup_tab2.xlsx-2a_NMF_Programs-Unnamed_40
Caption: was applied to define underlying transcriptional programs specific to each tumour (ED Figure 5a,b; **Supplementary Table 2a**)  Supplementary Table 2: Transcriptional programs
Genes (30): ANAPC13, AP5M1, CHGA, CLPTM1L, CSRP2, DAD1, DAP, DDIT3, DLL1, DYNLT1, GSDME, H3-3A, IFNGR1, KCNJ2, KLHL7, LEMD1, MRPS21, OAZ2, PSMA1, PSMD6, PTHLH, RTN4, RTRAF, SLC6A3, SMARCE1, TGFB3, TSG101, YIPF3, YPEL5, ZFP36

Column: NIHMS1532632-supplement-sup_tab2.xlsx-2a_NMF_Programs-Unnamed_41
Caption: was applied to define underlying transcriptional programs specific to each tumour (ED Figure 5a,b; **Supplementary Table 2a**)  Supplementary Table 2: Transcriptional programs
Genes (28): ASAH1, ASS1, ATAT1, BLCAP, BMERB1, CA10, CALB2, CHL1, DDIT4, DYNC1I1, ELMO1, GREM2, ITM2C, LDHB, LGI1, LRRTM2, NCDN, NTNG1, RELN, RPH3A, RTN1, SNAP25, SPATA20, SYT4, TMEM59L, TPBG, TRIM9, TRPM3

Column: NIHMS1532632-supplement-sup_tab2.xlsx-2a_NMF_Programs-Unnamed_42
Caption: was applied to define underlying transcriptional programs specific to each tumour (ED Figure 5a,b; **Supplementary Table 2a**)  Supplementary Table 2: Transcriptional programs
Genes (30): BRCA1, CDK1, CDKN3, CENPU, CHEK1, CKS2, DTL, DUT, FANCI, FEN1, GMNN, HELLS, HMGB2, MAD2L1, MCM2, MCM3, NUSAP1, PCLAF, PCNA, PRC1, RAD51AP1, RNASEH2A, RRM2, TK1, TOP2A, TYMS, UBE2C, UBE2T, UHRF1, ZWINT

Column: NIHMS1532632-supplement-sup_tab2.xlsx-2a_NMF_Programs-Unnamed_43
Caption: was applied to define underlying transcriptional programs specific to each tumour (ED Figure 5a,b; **Supplementary Table 2a**)  Supplementary Table 2: Transcriptional programs
Genes (27): ASS1, ATP6V1G2, BMERB1, CA10, CXCL14, DCC, DOK5, DPP6, DYNC1I1, ELMO1, FSTL5, FXYD6, GABRG2, HSPA1A, NNAT, NTRK3, PAM, PRNP, PTN, PTPRR, RELN, SPOCK2, SYT4, TM4SF1, TMEM130, TMEM59L, UCHL1

Column: NIHMS1532632-supplement-sup_tab2.xlsx-2a_NMF_Programs-Unnamed_44
Caption: was applied to define underlying transcriptional programs specific to each tumour (ED Figure 5a,b; **Supplementary Table 2a**)  Supplementary Table 2: Transcriptional programs
Genes (29): AP5M1, ARL4D, CHGA, CSRP2, DDIT3, DEPP1, DUSP1, EIF4A1, FOS, GEM, H3-3A, JUN, JUNB, KCNA5, KLF6, NEUROD1, NEUROG1, NID2, PTHLH, RPL29, RPS15A, RPS18, SGK1, TBCC, TGFB3, TSC22D1, TUBB4B, ZEB1, ZFP36

Column: NIHMS1532632-supplement-sup_tab2.xlsx-2a_NMF_Programs-Unnamed_45
Caption: was applied to define underlying transcriptional programs specific to each tumour (ED Figure 5a,b; **Supplementary Table 2a**)  Supplementary Table 2: Transcriptional programs
Genes (30): ARL6IP6, CDK1, CENPU, CKS2, CSRP2, DTL, GINS2, GMNN, H2AZ1, HELLS, HMGB2, MAD2L1, MCM2, MCM3, MCM4, MCM7, NUSAP1, PCLAF, PCNA, POLA2, RNASEH2A, RRM1, RRM2, SMC4, TK1, TOP2A, TYMS, UBE2T, UHRF1, ZWINT

Column: NIHMS1532632-supplement-sup_tab2.xlsx-2a_NMF_Programs-Unnamed_46
Caption: was applied to define underlying transcriptional programs specific to each tumour (ED Figure 5a,b; **Supplementary Table 2a**)  Supplementary Table 2: Transcriptional programs
Genes (25): ANKRD10, ANKRD36, CA4, CACNA2D1, CAMTA1, CDC37, CDK5RAP3, CLK1, CTTNBP2, DYNC2I1, FNBP1L, N4BP2L2, PCBP4, PDE1C, PNISR, RBM6, RPGRIP1, RSF1, SCAPER, SENP7, TLE2, TNIK, UBE2K, WSB1, ZNF692

Column: NIHMS1532632-supplement-sup_tab2.xlsx-2a_NMF_Programs-Unnamed_47
Caption: was applied to define underlying transcriptional programs specific to each tumour (ED Figure 5a,b; **Supplementary Table 2a**)  Supplementary Table 2: Transcriptional programs
Genes (30): ASF1B, BIRC5, CCNB2, CDCA5, CDK1, CENPU, CKAP2, CKS2, DDX39A, DUT, H2AZ1, HMGB2, KPNA2, MAD2L1, NUF2, NUSAP1, PCLAF, PCNA, PKMYT1, PRC1, RRM2, SMC4, TK1, TOP2A, TPX2, TYMS, UBE2C, UBE2T, UHRF1, ZWINT

Column: NIHMS1532632-supplement-sup_tab2.xlsx-2a_NMF_Programs-Unnamed_48
Caption: was applied to define underlying transcriptional programs specific to each tumour (ED Figure 5a,b; **Supplementary Table 2a**)  Supplementary Table 2: Transcriptional programs
Genes (30): ARL6IP5, ATP5F1A, ATP5PO, CHCHD2, COX6A1, COX7C, DYNLT1, FTL, GABARAPL2, GSTP1, MAP1LC3B, MIF, MYL12B, NME2, OCIAD2, PAFAH1B3, PAIP2, PEBP1, PRDX5, PRNP, PSMB1, PSMD4, RPL12, RPL26, RTN1, SNRPN, SOD1, SPSB3, UBB, YPEL5

Column: NIHMS1532632-supplement-sup_tab2.xlsx-2b_Meta-Programs-Unnamed_2
Caption: was applied to define underlying transcriptional programs specific to each tumour (ED Figure 5a,b; **Supplementary Table 2a**)  Supplementary Table 2: Transcriptional programs
Genes (100): ASF1B, AURKA, AURKB, BIRC5, BUB1B, CCNA2, CCNB1, CCNB2, CDC20, CDC6, CDCA3, CDCA4, CDCA5, CDCA8, CDK1, CDKN3, CENPF, CENPH, CENPK, CENPL, CENPM, CENPN, CENPU, CENPW, CHEK2, CIP2A, CKAP2, CKS1B, CKS2, DEK, DEPDC1B, DHFR, DSN1, DTYMK, ECT2, FANCI, FBXO5, GINS2, GMNN, H2AZ1, H3C11, H4C3, HELLS, HMGB1, HMGB2, KIF11, KIF22, KIF23, KIF2C, KPNA2, LIG1, LMNB1, LMNB2, LRR1, MAD2L1, MCM3, MELK, MIS18BP1, MNS1, MXD3, NCAPD2, NCAPG, NCAPG2, NDC80, NEK2, NMU, NUF2, NUSAP1, OIP5, ORC6, PBK, PCLAF, PCNA, PIMREG, PLK1, POLA2, PRC1, PTTG1, RAD51AP1, RFC3, RNASEH2A, RRM2, SACK1D, SGO1, SMC2, SMC4, SPAG5, TACC3, TK1, TMPO, TOP2A, TPX2, TRIP13, TROAP, TUBA1B, TYMS, UBE2C, UBE2T, UHRF1, ZWINT

Column: NIHMS1532632-supplement-sup_tab2.xlsx-2b_Meta-Programs-Unnamed_4
Caption: was applied to define underlying transcriptional programs specific to each tumour (ED Figure 5a,b; **Supplementary Table 2a**)  Supplementary Table 2: Transcriptional programs
Genes (97): ABHD14A, ADAMTSL1, AIMP1, AMBRA1, AMHR2, ASB13, ASIC2, CA4, CACNA2D4, CDHR1, COL16A1, COL5A1, CRABP2, DKK2, EEF1G, EMB, EPHA4, GLT8D2, GPX1, HK2, HLA-A, HM13, IFT57, IGSF21, KCNH5, LAMB1, LGALS3BP, LY6E, MAF, MAP2K6, MDK, MEIS1, MFAP4, NACA, NELL2, NET1, NME2, NPM1, NTN5, NTPCR, OSTC, P4HB, PABPC1, PAPSS1, PCSK9, PDE11A, PDIA4, PGM5, PLXDC1, PPIB, PRDX1, RACK1, RPL11, RPL13, RPL13A, RPL14, RPL15, RPL17, RPL18A, RPL19, RPL22, RPL23A, RPL27, RPL29, RPL3, RPL35, RPL4, RPL5, RPL6, RPL7, RPL7A, RPL8, RPL9, RPLP0, RPLP1, RPN2, RPS14, RPS17, RPS2, RPS24, RPS3, RPS3A, RPS6, RPS7, RPS8, RPSA, SEC61A1, SLC26A7, SPRY2, ST6GAL2, TBCK, TMEM51, TNC, TSPAN3, USH2A, VSTM2A, ZNF385C

Column: NIHMS1532632-supplement-sup_tab2.xlsx-2b_Meta-Programs-Unnamed_6
Caption: was applied to define underlying transcriptional programs specific to each tumour (ED Figure 5a,b; **Supplementary Table 2a**)  Supplementary Table 2: Transcriptional programs
Genes (97): ABCC8, ACKR1, AKAP6, APOL4, ARK2C, ATCAY, ATP1A3, ATP9A, BTBD17, BTBD8, C11orf87, CADM3, CADPS, CALM1, CASP3, CCND2, CELF4, CLASP2, CLIP3, CNTNAP2, DCC, DLGAP4, DNAJC6, DPYSL3, DUSP26, EBF1, ENO2, FAIM2, FAM174B, GAP43, GNG2, GNG3, GSE1, H3-3B, IMPG2, INSM1, IRGQ, ITGB8, KIF5A, KIF5C, LAMA5, LRRTM2, MAP1B, MAP1LC3A, MLLT11, MPP2, NEUROD1, NEUROD4, NHLH1, NOL4L, NREP, NRN1, NRXN1, NTRK1, OCIAD2, PCDH9, PIK3R1, PKIA, PPFIA2, PRPH, PTPRN, PTPRO, PTPRR, PTPRS, RBFOX2, RIPOR1, RTN1, RUFY3, SCARB2, SCG2, SH2D3C, SHTN1, SOX4, SPAG9, SPOCK2, SSTR2, ST6GALNAC5, STMN2, STMN4, STX3, STXBP1, SV2B, SYT1, SYT11, TACC2, TAGLN3, THSD7A, TMEM196, TMEM59L, TP53INP2, TPH1, TRIM2, TRIM9, TTC3, TUBA1A, TUBB3, ZFHX4

Column: NIHMS1532632-supplement-sup_tab2.xlsx-2b_Meta-Programs-Unnamed_8
Caption: was applied to define underlying transcriptional programs specific to each tumour (ED Figure 5a,b; **Supplementary Table 2a**)  Supplementary Table 2: Transcriptional programs
Genes (98): ABHD12B, ACSS2, ADAMTS1, AHNAK, APCDD1, APLP2, ARHGAP1, ARHGAP24, ATF3, ATG9A, ATP1A2, BAG3, BCL6, BHLHE40, CAPS, CBS, CCBE1, CD44, CD9, CDH11, CES1, CLU, COL13A1, COL1A1, COL6A1, CSRNP1, CST3, CTSB, DCXR, DKK3, DUSP1, EBF2, EDN3, EFNA5, EGR1, EGR3, ENPP2, ETV5, EXPH5, FBXW7, FOS, FOSB, FRZB, HIF3A, HSPA2, IFI6, IFITM3, IGFBP3, IL6ST, IRF9, ITM2C, JUN, JUNB, KCTD12, KLF10, KLF6, LAMP5, LGALS3, LMCD1, LMNA, LRP4, LRRC17, LSAMP, MT1X, MT3, MYADM, NFKBIZ, NR4A1, PDGFA, PDZK1, PFKFB3, PLPP1, PNMT, POLD4, PPP1R1B, PTGDS, PTN, RASD1, RNF43, S100A10, S100B, SEMA3B, SERPING1, SLC20A2, SLC2A3, SLC41A1, SLC7A8, SMIM3, SOCS3, STARD3, TMEM120A, TNFRSF21, TPCN1, TPM1, VSTM4, WNT16, WWTR1, ZFP36

Column: NIHMS1532632-supplement-sup_tab2.xlsx-2b_Meta-Programs-Unnamed_10
Caption: was applied to define underlying transcriptional programs specific to each tumour (ED Figure 5a,b; **Supplementary Table 2a**)  Supplementary Table 2: Transcriptional programs
Genes (100): AURKA, BIRC5, C5orf34, CCNA2, CCNB1, CCNB2, CDC20, CDCA4, CDK1, CDKN3, CENPF, CENPH, CENPK, CENPL, CENPM, CENPN, CENPU, CENPW, CIP2A, CKAP2, CKS1B, CKS2, CMC2, DDX39A, DNAJC9, DNMT1, DTL, DTYMK, ECT2, EZH2, FANCA, FANCI, FBXO5, FEN1, GINS2, GMNN, H2AZ1, HMGB1, HMGB2, IDH2, KIF18B, KIF22, KIF2C, KPNA2, LDHA, LMNB1, LMNB2, MACROH2A1, MAD2L1, MASTL, MELK, MXD3, MZT1, NCAPG, NCAPG2, NDC80, NEK2, NMU, NUCKS1, NUF2, NUSAP1, ORC6, PBK, PCLAF, PCNA, PHGDH, PIMREG, PLK1, PRC1, PRR11, PSRC1, PTTG1, RACGAP1, RAD21, RAD51AP1, RFC3, RNASEH2A, RRM1, RRM2, SAE1, SGO1, SMC4, SPAG5, TIMELESS, TK1, TMEM106C, TMPO, TOP2A, TPX2, TRIP13, TUBA1B, TUBB4B, TUBB6, TYMS, UBE2C, UBE2T, UHRF1, VRK1, XRCC2, ZWINT

Column: NIHMS1532632-supplement-sup_tab2.xlsx-2b_Meta-Programs-Unnamed_12
Caption: was applied to define underlying transcriptional programs specific to each tumour (ED Figure 5a,b; **Supplementary Table 2a**)  Supplementary Table 2: Transcriptional programs
Genes (95): ALDH1A3, ANGPTL2, BOC, CLDN1, CPZ, CSNK1E, EEF1A1, EEF1G, EIF3E, EXOC3L1, FOXS1, GAK, GFRA1, GPR78, MGP, MXRA8, NACA, NDST3, NPM1, NRIP2, PABPC1, PCNT, PGM1, PTCH1, PTCH2, RACK1, RPL10A, RPL11, RPL12, RPL13, RPL13A, RPL14, RPL15, RPL17, RPL18, RPL18A, RPL19, RPL23, RPL23A, RPL24, RPL26, RPL27A, RPL28, RPL29, RPL3, RPL30, RPL31, RPL32, RPL34, RPL35A, RPL36, RPL37, RPL37A, RPL4, RPL41, RPL5, RPL6, RPL7, RPL7A, RPL9, RPLP0, RPLP1, RPLP2, RPS10, RPS11, RPS12, RPS13, RPS14, RPS15, RPS15A, RPS16, RPS17, RPS18, RPS19, RPS2, RPS20, RPS23, RPS24, RPS25, RPS27, RPS27A, RPS28, RPS3, RPS3A, RPS5, RPS6, RPS7, RPS8, RPS9, RPSA, SELENOP, SERPINF1, SLC12A4, VSTM4, WWTR1

Column: NIHMS1532632-supplement-sup_tab2.xlsx-2b_Meta-Programs-Unnamed_14
Caption: was applied to define underlying transcriptional programs specific to each tumour (ED Figure 5a,b; **Supplementary Table 2a**)  Supplementary Table 2: Transcriptional programs
Genes (94): AFAP1, ANK3, ANKS1B, APC, ASIC1, CADM3, CALM1, CELF4, CKB, CLASP2, CLSTN2, CNR1, CNTN1, CNTN2, CNTNAP2, CNTNAP5, CXADR, DISP3, DNAJC6, DPP6, DPYSL3, DPYSL5, DYNC1H1, ENO2, ERBB4, ERC2, GALNT18, GAP43, GNAO1, GNG2, GNG3, GRIK2, INA, KIDINS220, KIF1B, KIF21B, KIF3C, KIF5A, KIF5C, KLC1, KLF7, MAP1B, MAP1LC3A, MAP2, MAPT, MFAP2, MLLT11, MYT1, MYT1L, NEDD4L, NEUROD1, NFIA, NFIB, NHLH1, NHLH2, NOL4L, NREP, NRXN1, NSG1, NSG2, OPTN, ORC4, PARM1, PHF20L1, PPFIA2, RBFOX2, RELN, ROBO2, RTN1, RUNDC3B, SEMA6A, SEPTIN3, SERINC1, SH3GL2, SLC17A6, SOX11, SOX4, SPTAN1, SPTBN1, SSTR2, ST18, STMN2, STMN4, SV2B, SYT11, TAGLN3, TMEM59L, TRIM9, TUBA1A, TUBB2A, TUBB2B, TUBB3, UCHL1, VAT1

Column: NIHMS1532632-supplement-sup_tab2.xlsx-2b_Meta-Programs-Unnamed_16
Caption: was applied to define underlying transcriptional programs specific to each tumour (ED Figure 5a,b; **Supplementary Table 2a**)  Supplementary Table 2: Transcriptional programs
Genes (100): ASF1B, ATAD2, ATAD5, AURKB, BIRC5, BRCA1, BUB1B, CCNA2, CCNB2, CDC20, CDC45, CDC6, CDCA3, CDCA5, CDCA8, CDK1, CDKN3, CENPF, CENPK, CENPM, CENPN, CENPU, CIP2A, CKAP2L, CLSPN, DEPDC1B, DHFR, DNMT1, DSN1, DTL, ECT2, ESCO2, EXO1, EZH2, FANCA, FANCD2, FANCI, FBXO5, GINS2, GMNN, H1-5, HAUS8, HELLS, HJURP, HMGB2, HMGN2, KIF11, KIF18B, KIF22, KIF23, KIF2C, KIFC1, KNTC1, KPNA2, LIG1, MAD2L1, MELK, MIS18BP1, MXD3, NCAPD2, NCAPG, NCAPG2, NDC80, NEK2, NUF2, NUSAP1, OIP5, ORC6, PBK, PCLAF, PCNA, PIMREG, PKMYT1, PLK1, PRC1, PSMC3IP, PTTG1, RACGAP1, RAD51, RAD51AP1, RRM2, SGO1, SKA3, SMC2, SMC4, SPAG5, TACC3, TK1, TMPO, TOP2A, TPX2, TROAP, TTK, TUBA1B, TYMS, UBE2C, UBE2T, UHRF1, WDR76, ZWINT

Column: NIHMS1532632-supplement-sup_tab2.xlsx-2b_Meta-Programs-Unnamed_18
Caption: was applied to define underlying transcriptional programs specific to each tumour (ED Figure 5a,b; **Supplementary Table 2a**)  Supplementary Table 2: Transcriptional programs
Genes (95): BTF3, CDHR1, COX7C, DCN, DPP7, EEF1A1, EIF3E, EIF3H, FTL, GSTP1, H2AC6, HLX, IFITM3, LAPTM4B, LDHB, LY6E, MYC, NACA, NME2, NPM1, PABPC1, PPA1, PRAME, RACK1, RPL10A, RPL11, RPL12, RPL13, RPL13A, RPL14, RPL15, RPL17, RPL18, RPL18A, RPL19, RPL22, RPL23, RPL24, RPL26, RPL27A, RPL28, RPL29, RPL3, RPL30, RPL31, RPL32, RPL34, RPL35, RPL35A, RPL36, RPL37, RPL37A, RPL4, RPL41, RPL5, RPL6, RPL7, RPL7A, RPL8, RPL9, RPLP0, RPLP2, RPS10, RPS11, RPS12, RPS13, RPS14, RPS15A, RPS16, RPS17, RPS18, RPS19, RPS2, RPS20, RPS23, RPS24, RPS25, RPS27, RPS27A, RPS28, RPS29, RPS3, RPS3A, RPS5, RPS6, RPS7, RPS8, RPS9, SDC2, SERPINF1, SLC1A7, TKT, TOP1MT, TSPO, UQCRB

Column: NIHMS1532632-supplement-sup_tab2.xlsx-2b_Meta-Programs-Unnamed_20
Caption: was applied to define underlying transcriptional programs specific to each tumour (ED Figure 5a,b; **Supplementary Table 2a**)  Supplementary Table 2: Transcriptional programs
Genes (85): ABCC8, ABCC9, ABLIM1, APP, ASTN2, ATP6V0A1, CADM3, CADPS, CDH18, CELF4, CFLAR, CHGB, CHRM3, CLIP3, CXADR, DISP3, DLGAP1, DPYSL3, DPYSL4, DYNC1I1, EXPH5, FGF5, FNBP1, GLIPR1L2, GPM6A, GRIA2, H3-3B, IGFBPL1, KCNA1, KCNH7, KIDINS220, KIF1B, L2HGDH, LHX1, LPP, LUC7L3, MAB21L1, MAB21L3, MAP2, MAPT, MBOAT1, METTL21A, MTSS1, MYT1L, NEK5, NFIA, NFIB, NREP, NTRK3, ODF2L, ORAI2, ORC4, PTPRS, RALYL, RBFOX2, RTN1, SERINC1, SETBP1, SHISA9, SOX4, SPOCK2, SPTAN1, SRGAP3, ST18, STMN2, STXBP1, SV2B, SYT11, TERF2IP, TMEM130, TMEM212, TMEM59L, TRIM9, TRPM3, TTC3, TUBA1A, TUBB2A, TUBB2B, TUBB3, UGT8, UNC5D, XKR9, ZBTB18, ZBTB20, ZIC1

Column: NIHMS1532632-supplement-sup_tab2.xlsx-2c_WNT-MB_differential_expr-Supplementary_Table_2c
Caption: was applied to define underlying transcriptional programs specific to each tumour (ED Figure 5a,b; **Supplementary Table 2a**)  Supplementary Table 2: Transcriptional programs
Genes (618): ABCC8, ABHD12B, ABHD14A, ABHD14B, ACKR1, ACKR3, ACLY, ACSS2, ACTC1, ACTL6B, ACTR1A, ADAMTS1, ADAMTSL1, ADGRG1, AHCY, AHNAK, AIMP1, AKAP6, ALPL, AMBRA1, AMPD2, ANXA2, AP5M1, APCDD1, APLP1, APOL4, APRT, AQP3, ARB2A, ARHGEF2, ARK2C, ARL6IP1, ARRDC3, ASB13, ASIC2, ATCAY, ATF3, ATL1, ATP1A2, ATP1A3, ATP1B1, ATP2B1, ATP6V0D1, ATP6V1B2, ATP9A, AUTS2, AXIN2, B2M, BAG3, BASP1, BCL6, BHLHE40, BMERB1, BNIP3L, BOC, BSCL2, BSDC1, BTBD17, BTBD8, BTG2, C11orf87, C18orf32, CA10, CA4, CACHD1, CADM1, CADM3, CADPS, CALCRL, CALM1, CALU, CAMK4, CASP3, CCBE1, CCDC68, CCDC80, CCND2, CD44, CD82, CD9, CDC42EP3, CDH11, CDHR1, CDK6, CDKN2C, CDS2, CELF4, CELF6, CEMIP, CEMIP2, CEP15, CES1, CFL2, CHD7, CHGB, CHST8, CIAO2B, CIB1, CKB, CKS1B, CLASP2, CLDN11, CLEC18B, CLIC1, CLU, CNTNAP2, COL13A1, COL16A1, COL1A1, COL1A2, COL5A1, COL6A3, COLEC12, COLGALT2, COMMD3, CORO1C, COTL1, COXFA4, CPLX3, CRABP2, CRIP2, CRMP1, CRYL1, CSNK1E, CSRP2, CST3, CSTB, CTNND2, CXADR, CYB5R2, CYBRD1, CYTL1, DACH1, DAP, DBI, DBN1, DCC, DCTN1, DCTN2, DCXR, DDAH2, DDIT4L, DIPK2A, DKK2, DMAP1, DNAJB1, DNAJC6, DNPH1, DOK5, DPYSL2, DPYSL3, DPYSL4, DSE, DUSP1, DUSP26, DYNC1I2, DYNLT1, DZIP3, EBF1, EBF2, EDN3, EEF1B2, EEF1G, EFNA5, EGR1, EGR3, EIF3E, EIF3M, ELN, EMB, ENAH, ENO2, ENSA, EPHA7, EPHB6, EXPH5, FABP5, FAIM2, FAM174B, FAM177A1, FANCC, FAP, FBL, FBLN1, FCGRT, FMOD, FNBP1L, FOS, FOSB, FRMD6, FRZB, FSTL1, FXYD6, FZD10, FZD7, GABRD, GAD1, GADD45A, GALNT14, GALNT15, GAP43, GCSH, GEM, GET1, GGCT, GLT8D2, GNAS, GNB1, GNB3, GNG11, GNG2, GNG3, GPC6, GPM6A, GRIK1, GRIK2, GRINA, GSE1, GSN, GSS, GSTO1, GSTP1, H2AC6, H2AZ2, H2BC21, H2BC5, H3-3A, H3-3B, H4C14, H4C15, HACD3, HK2, HLA-A, HM13, HNRNPA1, HPCAL1, HSD11B2, HSP90B1, HSPA5, HSPB1, HUNK, ID3, IER2, IFI6, IFITM3, IFT57, IGFBPL1, IGSF8, IGSF9, ILK, IMPDH1, IMPDH2, IMPG2, INA, ING4, INSM1, IRF2BP2, ITGB8, IVNS1ABP, JAM2, JPT1, JUN, JUNB, KCNIP4, KCTD12, KDELR2, KIF21B, KIF3C, KIF5A, KIF5C, KIFAP3, KLC1, KLF10, KLF6, KLHDC8A, LAMA5, LAMP5, LAPTM4A, LBH, LDHA, LDLRAD3, LGALS1, LGALS3, LGALS3BP, LGR5, LHFPL6, LMCD1, LMNA, LPAR2, LRP4, LRRC17, LRRN3, LRRTM2, LSAMP, LTA4H, LY6E, MAB21L1, MAP1B, MAP1LC3A, MAP1LC3B, MAP2, MAP2K6, MAPK6, MARCKS, MARCKSL1, MATCAP1, MDH1, MEIS1, MFAP2, MFAP4, MFNG, MLLT11, MMD, MMP2, MOB3B, MORF4L1, MPP2, MSI1, MT1F, MT1X, MT2A, MTCL2, MTHFD2, MTSS1, MYADM, MYC, MYL6, MYO16, MYO1B, NAPA, NAPB, NCAM1, NDUFA9, NELL2, NET1, NEUROD1, NEUROD4, NEUROG1, NHLH1, NICOL1, NME1, NME2, NNAT, NOL4L, NOTCH2, NPM1, NR4A1, NRCAM, NREP, NRN1, NRXN1, NSG2, NTM, NTN5, NTPCR, NTRK1, NUCB2, OCA2, OCIAD2, ODC1, OSR2, OSTC, OTX2, P4HA1, PAFAH1B3, PAGR1, PAPSS1, PATJ, PAX3, PAX6, PCBP4, PCDH8, PCDH9, PCGF5, PCOLCE, PDE11A, PDGFC, PDGFRA, PDIA4, PDIA6, PDLIM7, PDZK1, PFKM, PGAM1, PHGDH, PIK3R1, PIK3R3, PKIA, PLD3, PLEKHF2, PLPPR4, PLXDC1, PMAIP1, PMP22, PNMA1, PNMT, PODXL2, PPFIA2, PPIB, PPP1R15A, PPP1R1B, PPP2CA, PRDX5, PRDX6, PRMT1, PRNP, PRPH, PRRT2, PSAT1, PTEN, PTGDS, PTN, PTPRD, PTPRN, PTPRO, PTPRR, PTPRS, PYCR1, PYGB, RAB3C, RACK1, RALA, RAMP3, RARRES2, RASA4, RASD1, RASL11B, RASSF4, RBFOX2, RBP1, RGS17, RHBDD2, RIMS2, RIPOR1, RNF122, RNF43, ROGDI, RPL12, RPL13, RPL14, RPL17, RPL18A, RPL23, RPL23A, RPL24, RPL26, RPL27, RPL29, RPL31, RPL35, RPL36, RPL37, RPL38, RPL41, RPL7, RPL7A, RPLP0, RPLP1, RPS10, RPS12, RPS14, RPS15, RPS17, RPS18, RPS19, RPS23, RPS27A, RPS3A, RPS5, RPS6, RPSA, RPSA2, RSRC1, RTN1, RTN3, RTN4, RTTN, RUFY3, RUNX1T1, RUNX2, S100A10, S100A11, S100A13, S100A6, SCARA3, SCARB2, SCG2, SCG3, SEC11A, SEC61B, SELENBP1, SELENOW, SEMA3B, SEMA6A, SEMA6D, SERINC1, SERPINE2, SERPINF1, SERPINH1, SERTAD1, SETBP1, SEZ6, SH2D3C, SH3BGRL3, SHISA5, SHOX2, SIGMAR1, SINHCAF, SKA2, SLC1A3, SLC20A2, SLC26A7, SLC38A1, SLC38A2, SLC41A1, SLC7A8, SLIT2, SMIM3, SNAP25, SND1, SNRPN, SNURF, SOCS2, SOCS3, SOX11, SOX4, SPAG9, SPARC, SPART, SPATS2L, SPOCK2, SPRY2, SPTLC3, SRP14, SSTR2, ST18, ST6GAL2, ST6GALNAC5, ST8SIA2, STARD3, STMN1, STMN2, STMN4, STOM, STON2, STX12, STX3, STXBP1, SV2B, SYT1, SYT11, SYT4, TACC2, TAGLN2, TAGLN3, TBC1D30, TBCK, TCAF1, TCEA3, TERF2IP, TGFBI, TGIF1, THSD7A, TKT, TMED9, TMEM120A, TMEM132C, TMEM176B, TMEM178A, TMEM196, TMEM233, TMEM51, TMEM59L, TMSB10, TNC, TNFRSF11B, TNFRSF21, TOMM7, TP53INP2, TPH1, TPI1, TPM1, TRAK2, TRAM1, TRIM13, TRIM2, TRIM9, TRPM3, TTC3, TUBA1A, TUBB, TUBB2A, TUBB2B, TUBB3, UBE2E3, ULK3, UNC119, USP22, VAMP3, VAMP5, VIM, VSTM2A, WIF1, WLS, WNT16, WSB1, WWTR1, YWHAG, ZFHX4, ZFP36, ZFP36L1, ZIC1, ZIC2, ZIC4, ZMAT4, ZNF385D, ZNF627, ZNF804B
